Paper: PMC12820250
Gene lists read by software from the paper's tables and supplementary files (Rummagene). Names were converted to human gene symbols, whatever the organism studied; row order is not kept.

Column: 41536_2025_445_MOESM1_ESM.pdf-12-SYMBOL
Genes (17): ADAMTS16, ADAMTS3, COL11A1, COL26A1, COLEC11, FN1, ITGA1, ITGA10, ITGA11, ITGB3, ITGB8, LAMA1, LAMA3, LTBP2, MMP11, MMP8, POSTN

Column: 41536_2025_445_MOESM1_ESM.pdf-13-SYMBOL
Genes (37): ASS1, CAVIN1, CCDC69, CCNF, CDC7, DYSF, EDA2R, EPHA7, FADS2, GBP4, GLIPR2, IFIT3, IGF2BP1, KIFC3, LIG1, LIPG, NASP, NOS1, NUP160, OAS2, PLEKHD1, POU3F3, POU3F4, POU5F1, PRKG1, PTCHD4, RBMX, RHAG, SELPLG, SLC37A4, SOHLH2, SPATA18, XRCC6, ZMAT3, ZMYND8, ZNF197, ZNF736

Column: 41536_2025_445_MOESM1_ESM.pdf-13-SYMBOL_1
Genes (36): AIF1L, ATG4C, C11orf96, CCNA2, CDC5L, CDKN1A, CEBPD, CHAMP1, CLN6, DGKB, EPSTI1, F13A1, FANCB, FBLIM1, FZD3, GOLGA7B, HBA1, MAP1LC3C, MCM8, MPP4, MTTP, MYADM, NPPC, OAS3, PDIK1L, PRR32, RRM2B, SHFL, SKA2, SRPK1, TBXA2R, TLX3, TRIM24, UGP2, WIPI1, YPEL5

Column: 41536_2025_445_MOESM1_ESM.pdf-14-SYMBOL
Genes (36): ALDH1L1, AOPEP, ARL6IP5, ATAD5, BUB3, CSDE1, CSRP3, CTNNA2, DDX31, ERMN, FOXO6, FRMPD1, HOXD8, ILDR2, INMT, ISG15, KIF21A, KLC4, KLK10, LIPC, LIPH, LYNX1, MX1, NRIP3, ODAD1, PCDHGA6, PCDHGC3, PPIC, PPP1CC, PSRC1, RFC3, STON2, USP44, ZCCHC24, ZNF283, ZNF454

Column: 41536_2025_445_MOESM1_ESM.pdf-14-SYMBOL_1
Genes (39): ANP32A, BRI3BP, CCDC50, CDC6, CDH4, CEP78, CHI3L1, CMBL, CPNE5, EDNRB, EEPD1, ESYT3, GPR83, HNRNPD, IFIT1, LRRC43, MYBPHL, NLRP10, NUDT11, OAS1, PIP5K1B, PITX3, PMP22, POLE, PRXL2C, PYHIN1, RARB, SESN1, SF3A3, SOX11, SOX18, SRSF10, SSRP1, STING1, TMEM176A, TMEM97, TRIM7, USP1, XRCC2

Column: 41536_2025_445_MOESM1_ESM.pdf-15-SYMBOL
Genes (41): ACOT2, ADRA1A, ANKRD1, AQP6, CBX5, CHCHD2, CXXC5, DHX58, DRAXIN, DSTN, EPB41, ERCC6L, EZH2, FANCI, FLACC1, FUT9, GMPS, GRM6, HRK, LMNA, MAP3K7CL, METTL8, MGP, MTUS1, NXPE3, ODAD4, PCDH19, PDZRN3, POLH, QNG1, RACGAP1, SERBP1, SHOX, SLC35F1, SLC9A1, SPATA1, STOX2, TBC1D10A, TMPO, USP18, WNK3

Column: 41536_2025_445_MOESM1_ESM.pdf-15-SYMBOL_1
Genes (37): ACTA1, ACTL6A, CTSF, DHX33, FUT2, HSPB6, IFI44L, IFIT2, KCNJ15, KCTD1, KIF14, KLHL23, LGMN, LMCD1, MEX3A, MGLL, MIOS, MYT1L, NCAPG, NCOR2, NPNT, OR7A17, P2RY6, PA2G4, PELI1, PLK2, SALL2, SLITRK6, STEAP2, TCF23, TGFBR1, TLCD2, TMEM74B, TRIM71, USH1C, ZNF195, ZNF676

Column: 41536_2025_445_MOESM1_ESM.pdf-16-SYMBOL
Genes (34): AGBL4, ANGPT1, ANXA2, CA7, CBS, CDH8, CYFIP2, DKC1, DNMT1, EXPH5, FBXO45, GJC1, HMGA2, HMGB3, IPO9, KRT80, MCM7, MEIS1, PLP2, POLD3, RAVER2, RBL1, RNF40, SFPQ, SH3BGRL2, SLC14A2, SLC30A3, TG, TNFRSF12A, TRPA1, TRPV3, TSC22D2, USP3, ZNF561
